Paper: PMC8929255
Source: Rummagene, which extracts columns of genes from supplementary tables. Genes are given as human symbols even where the study used another organism, and not in the table's order.

Column: 41577_2022_Article_698.pdf-1-Affected_gene
Genes (18): ABCD1 ADA AGA ARSA CTNS CYBB DCLRE1C F8 FANCA GBA1 HBB IDUA IL2RG ITGB2 PKLR RAG1 SGSH WAS

Column: 41577_2022_Article_698.nxml--Affected_gene
Caption: are transplanted into a patient to reconstitute a new, healthy haematopoietic system. Pioneered in **1**  Clinical trials of haematopoietic stem cell gene therapyADADCLRE1CRAG1IL2RGWASCYBBITGB2AGACTNSIDUASGSHPKLRARSAABCD1GBAF8FANCAHBBCCR5
Genes (19): ABCD1 ADA AGA ARSA CCR5 CTNS CYBB DCLRE1C F8 FANCA GBA1 HBB IDUA IL2RG ITGB2 PKLR RAG1 SGSH WAS
